Source: Rummagene, which extracts columns of genes from supplementary tables. Genes are given as human symbols even where the study used another organism, and not in the table's order.

Genes (25): ABCG2 ADORA3 ALDH1A1 APEX1 ATM ATXN2 CBX1 CYP1A1 CYP1A2 CYP1B1 CYP2C19 CYP2D6 CYP3A4 GMNN KDM4E MAPK1 MEN1 PIM1 PIN1 POLH RGS4 TARDBP TAS2R31 TDP1 VDR
Column: 41598_2023_Article_35193.nxml--Identifiers
Caption: 25 target proteins of PN-homologous compounds with bioactivity potency at a concentration less than **1**  Potential targets of pinostrobin obtained from ChEMBL that met all inclusion criteriaADORA3ALDH1A1ATXN2ABCG2CBX1CYP1A1CYP1A2CYP1B1CYP2C19CYP2D6CYP3A4POLHAPEX1GMNNKDM4EMAPK1MEN1PIN1RGS4PIM1ATMTARDBPTAS2R31TDP1VDR

Paper: PMC10198993
